Gene lists read by software from the paper's tables and supplementary files (Rummagene). Names were converted to human gene symbols, whatever the organism studied; row order is not kept.

Genes (20): CALM3, RPS2, MID2, ITGA4, EDC4, SETDB1, RPL10, CTDP1, RPA1, APP, RPS16, CSNK1A1, IFI16, MCM7, SPTAN1, LZTS2, NEDD4, STK4, PCNA, RPS7
Column: mmr-18-02-2153.nxml--NE_Samples
Caption: the regulatory network were sequenced by dDRg values and top 20 DEGs were selected (**Table II**)  Top 20 nodes in the regulatory network associated with the DEGs of asthmatic childrenDEGHDAC1aRPS8RPS11RPS4XTRIM27RPL5CUL7NEDD8RPS10RPS25TMEM216NFKB1aRPL35APSMD4EIF3EMTORaDDX24UBQLN4ATXN1IKBKE

Genes (20): FGFR2, NEK6, LYAR, CTNNA1, IFI16, NHERF2, FBXO6, LIPH, TFG, NUDT3, PAFAH1B2, NTRK2, SPINT2, MYO6, CA10, LGALS8, GOT1, PTK6, ARIH2, PELO
Column: mmr-18-02-2153.nxml--Unnamed_4

Genes (20): NFKB1, RPS8, TRIM27, CUL7, HDAC1, ATXN1, UBQLN4, IKBKE, MTOR, DDX24, RPL35A, NEDD8, RPS25, RPS4X, RPS11, RPL5, PSMD4, RPS10, TMEM216, EIF3E
Column: mmr-18-02-2153.nxml--Unnamed_7

Paper: PMC6072229
